Paper: PMC5562915
Source: Rummagene, which extracts columns of genes from supplementary tables. Genes are given as human symbols even where the study used another organism, and not in the table's order.

Column: 41540_2017_21_MOESM10_ESM.xls-EV2-EV3-_Liver_and_pancreas_tissue_enriched_secreted_genes; 41540_2017_21_MOESM10_ESM.xls-EV2-Unnamed_1
Caption: Supplementary Table 3
Genes (142): A1BG, ABCB4, ABCG5, AFM, AHSG, ALB, AMBP, AMY1B, AMY1C, AMY2A, AMY2B, ANGPTL3, APCS, APOA1, APOA2, APOA5, APOC2, APOC3, APOF, APOH, AQP12A, AQP12B, ASGR2, C4BPA, C5, C6, C8A, C8B, C8G, C9, CEL, CELA2A, CELA3A, CELA3B, CFB, CFHR1, CFHR2, CFHR3, CFHR4, CFHR5, CLPS, CLPSL1, COLEC10, CP, CPA1, CPA2, CPB1, CPB2, CPN1, CPN2, CRP, CTRB1, CTRB2, CTRC, CTRL, CYP1A2, CYP2A6, CYP2A7, CYP2C8, CYP2C9, CYP2E1, CYP3A7, CYP8B1, EPO, ERP27, F12, F13B, F2, F7, F9, FETUB, FGA, FGB, FGF21, FGL1, G6PC2, GC, GCG, HAMP, HGFAC, HP, HPR, HPX, HRG, IAPP, IFITM5, IGFBP1, INHBC, INHBE, INS, INS-IGF2, ITIH1, ITIH2, ITIH3, KLKB1, LBP, LEAP2, LECT2, LPA, MASP2, MBL2, ORM1, ORM2, PLA2G1B, PLG, PLGLB2, PNLIP, PNLIPRP1, PON1, PPY, PROC, PRSS1, PRSS3, RBP4, REG1B, RTP3, SAA1, SAA2, SAA4, SERPINA1, SERPINA11, SERPINA6, SERPINA7, SERPINC1, SERPIND1, SERPINF2, SERPINI2, SHISAL2B, SLC10A1, SLC13A5, SLC17A2, SLC22A9, SLC27A5, SLC2A2, SLC38A4, SMLR1, SPINK1, SPP2, TF, TFR2, TTR, UGT1A4

Column: 41540_2017_21_MOESM11_ESM.xls-EV1-Unnamed_1
Caption: Supplementary Table 1
Genes (573): A3GALT2, ABO, ACAP1, ACAP2, ACAP3, AGAP1, AGAP2, AGAP3, AGR2, AGR3, AKAP10, ALG1, ALG10B, ALG11, ALG12, ALG13, ALG14, ALG1L2, ALG2, ALG3, ALG5, ALG6, ALG8, ALG9, AMFR, ANKFY1, AP1B1, AP1G1, AP1M1, AP1S1, AP1S2, AP3B1, AP3B2, AP3D1, AP3M1, AP3M2, AP3S1, AP3S2, APPL1, APPL2, ARAP1, ARAP2, ARAP3, ARF1, ARF3, ARF4, ARF5, ARF6, ARFGAP1, ARFGAP2, ARFGAP3, ARFGEF1, ARFGEF2, ARFIP1, ARFIP2, ARHGAP1, ARHGAP24, ARHGAP5, ARHGDIA, ARHGEF1, ARHGEF11, ARHGEF2, ARHGEF6, ARHGEF7, ASAP1, ASAP2, ASAP3, ATF4, ATF6, ATF6B, ATXN3, ATXN3L, B4GALNT1, B4GALNT2, B4GALT1, B4GALT3, BAG1, BAG2, BAK1, BAX, BCAP31, BCL2, BET1, BET1L, BNIP1, CALR, CANX, CAPN1, CAPN2, CKAP4, CLTA, CLTB, CLTC, COG4, COG6, COP1, COPA, COPB1, COPB2, COPE, COPZ1, COPZ2, CRYAA, CRYAB, CTBP1, CTSA, CUL1, CYTH1, CYTH2, CYTH3, CYTH4, DAD1, DDIT3, DDOST, DERL1, DERL2, DERL3, DNAJA1, DNAJA2, DNAJB1, DNAJB11, DNAJB12, DNAJB2, DNAJB9, DNAJC1, DNAJC10, DNAJC3, DNAJC5, DNAJC5B, DNAJC5G, DNAJC6, DNMBP, DOCK5, DOLK, DOLPP1, DPAGT1, DPM1, DPM2, DPM3, DPP6, EDEM1, EDEM2, EDEM3, EEA1, EIF2AK1, EIF2AK2, EIF2AK3, EIF2AK4, EIF2S1, ERLEC1, ERN1, ERO1A, ERO1B, ERP27, ERP29, ERP44, EVI5, EVI5L, EXOC1, EXOC2, EXOC3, EXOC5, EXOC6, EXOC6B, EXOC7, FBXO2, FBXO6, FBXO8, FUT8, GALNT1, GALNT10, GALNT11, GALNT12, GALNT13, GALNT14, GALNT15, GALNT16, GALNT18, GALNT2, GALNT3, GALNT5, GALNT6, GALNT7, GALNT8, GALNT9, GALNTL5, GALNTL6, GANAB, GARIN3, GBF1, GBGT1, GGA1, GGA2, GGA3, GIT1, GIT2, GLT1D1, GLT6D1, GLT8D1, GLT8D2, GMCL1, GOLGA4, GOSR1, GOSR2, GPAA1, GPLD1, GXYLT1, GXYLT2, HAS1, HAS2, HAS3, HERPUD1, HSP90AA1, HSP90AB1, HSP90B1, HSPA1B, HSPA1L, HSPA2, HSPA4L, HSPA5, HSPA6, HSPA8, HSPBP1, HSPH1, HYOU1, IFT27, INPP5B, INPP5E, IQSEC1, IQSEC2, IQSEC3, JUN, KDELR1, KDELR2, KDELR3, KIF20A, KIF23, LARGE1, LARGE2, LMAN1, LMAN1L, LMAN2, MAN1A1, MAN1A2, MAN1B1, MAN1C1, MAN2A2, MAP2K7, MAP3K5, MCF2L, MGAT1, MGAT2, MGAT3, MGAT4B, MGAT4C, MGAT5, MICAL1, MICAL2, MICALL2, MOGS, MON1A, MYO5B, NAPA, NAPB, NAPG, NCKIPSD, NDE1, NET1, NGLY1, NPLOC4, NSF, NSFL1C, OCRL, OPTN, OS9, OSGIN2, P4HB, PAK1, PDIA2, PDIA3, PDIA4, PDIA5, PDIA6, PDILT, PGAP1, PICK1, PIGA, PIGB, PIGC, PIGF, PIGG, PIGH, PIGK, PIGL, PIGM, PIGN, PIGO, PIGP, PIGQ, PIGS, PIGT, PIGU, PIGV, PIGX, PIGZ, PIK3C3, PIK3CA, PLAA, PLIN3, POMT1, POMT2, PPIA, PRKCSH, PRKN, PSD, PSD2, PSD3, PSD4, QSOX2, QTGAL, RAB10, RAB11A, RAB11B, RAB11FIP1, RAB11FIP2, RAB11FIP3, RAB11FIP4, RAB11FIP5, RAB12, RAB13, RAB14, RAB15, RAB17, RAB18, RAB19, RAB1A, RAB1B, RAB20, RAB21, RAB22A, RAB23, RAB24, RAB25, RAB26, RAB27A, RAB27B, RAB28, RAB29, RAB2A, RAB2B, RAB30, RAB31, RAB32, RAB33A, RAB33B, RAB34, RAB35, RAB36, RAB37, RAB38, RAB39A, RAB39B, RAB3A, RAB3B, RAB3C, RAB3D, RAB3IL1, RAB3IP, RAB40A, RAB40B, RAB40C, RAB41, RAB42, RAB43, RAB44, RAB4A, RAB4B, RAB5A, RAB5B, RAB5C, RAB6A, RAB6B, RAB6C, RAB7A, RAB8A, RAB8B, RAB9A, RAB9B, RABEP1, RABGAP1, RABGAP1L, RABGEF1, RAD23A, RAD23B, RALBP1, RASEF, RBSN, RBX1, REPIN1, RER1, RFT1, RNF185, RNF5, ROCK1, RPN1, RPN2, RRBP1, RUFY1, SAR1A, SAR1B, SEC11A, SEC11C, SEC13, SEC16A, SEC16B, SEC23A, SEC23B, SEC24A, SEC24B, SEC24C, SEC24D, SEC31A, SEC31B, SEC61A1, SEC61A2, SEC61B, SEC61G, SEC62, SEC63, SEL1L, SELENOS, SGSM1, SGSM3, SIL1, SKP1, SMCHD1, SNAP23, SNAP25, SNAP29, SNAP47, SPCS1, SPCS2, SPCS3, SRP14, SRP19, SRP54, SRP68, SRP72, SRP9, SRPRA, SRPRB, SSR1, SSR2, SSR3, SSR4, STT3A, STT3B, STUB1, STX10, STX11, STX12, STX16, STX17, STX18, STX19, STX1A, STX1B, STX2, STX3, STX4, STX5, STX6, STX7, STX8, SURF4, SVIP, SYTL2, SYVN1, TBC1D1, TBC1D10A, TBC1D10B, TBC1D10C, TBC1D12, TBC1D13, TBC1D14, TBC1D15, TBC1D16, TBC1D17, TBC1D19, TBC1D2, TBC1D20, TBC1D21, TBC1D22A, TBC1D22B, TBC1D23, TBC1D24, TBC1D2B, TBC1D30, TBC1D4, TBC1D5, TBC1D7, TBC1D8, TBC1D9, TBC1D9B, TMED10, TMED2, TMED5, TMED7, TMED8, TMX1, TMX2, TMX3, TMX4, TOR1A, TRAM1, TRAPPC1, TRAPPC2, TRAPPC3, TRAPPC4, TRAPPC5, TRAPPC6A, TRAPPC6B, TRAPPC9, TUSC3, TXNDC12, TXNDC5, UBA1, UBA5, UBA7, UBE2D1, UBE2D2, UBE2D3, UBE2D4, UBE2E1, UBE2E2, UBE2E3, UBE2G1, UBE2G2, UBE2J1, UBE2J2, UBE4B, UBQLN1, UBQLN2, UBQLN3, UBQLN4, UBQLNL, UBXN2A, UBXN6, UFD1, UGCG, UGGT1, UGGT2, USE1, USO1, USP6, USP6NL, VAMP1, VAMP2, VAMP3, VAMP4, VAMP5, VAMP7, VAMP8, VCP, VPS45, VTI1A, VTI1B, WAS, WDR38, WFS1, YKT6, YOD1, YWHAQ
